Paper: PMC8068767
Source: Rummagene, which extracts columns of genes from supplementary tables. Genes are given as human symbols even where the study used another organism, and not in the table's order.

Column: turkjbio-45-127.nxml--Reporter_TFs
Caption: The biological importance and descriptions of hub biomolecules in the present studyARGATA2miR-124TOR1AIP1ESR1EGFRSTAT1miR-192GATA3COL1A1
Genes (12): AR, ESR1, GATA2, GATA3, MYF6, MYOD1, MYOG, SP1, SP7, TP53, ZBTB7B, ZNF384

Column: turkjbio-45-127.nxml--Reporter_receptors
Caption: The biological importance and descriptions of hub biomolecules in the present studyARGATA2miR-124TOR1AIP1ESR1EGFRSTAT1miR-192GATA3COL1A1
Genes (7): BMX, CCR5, EP300, LCK, MTOR, NCOA2, PTPRJ

Column: turkjbio-45-127.nxml--Hub_biomolecules
Caption: The biological importance and descriptions of hub biomolecules in the present studyARGATA2miR-124TOR1AIP1ESR1EGFRSTAT1miR-192GATA3COL1A1
Genes (8): AR, COL1A1, EGFR, ESR1, GATA2, GATA3, STAT1, TOR1AIP1
